Paper: PMC11064047
Gene lists read by software from the paper's tables and supplementary files (Rummagene). Names were converted to human gene symbols, whatever the organism studied; row order is not kept.

Column: ao4c01133.nxml-Table_2-formula
Genes (10): ATP5PF, F10, F11, F12, F2, F3, F5, F7, F8, F9
